Gene lists read by software from the paper's tables and supplementary files (Rummagene). Names were converted to human gene symbols, whatever the organism studied; row order is not kept.

Genes (8): CASP3, CBL, IL6, LAMB4, MITF, RARB, RB1, SPI1
Column: ijn-8-057.nxml--Genes_selected_by_Coxnet
Caption: RB1, EGLN3, BMP2, SHH, SPI1, TRAF3, and EPAS1, many of which have cancer-relevant functions. **Table 3**  Annotation to biological pathways of the top 32 genes (among 300 preselected cancer genes) used for building the models selected by Coxnet12FZD7, CTNNB1, FZD8, DVL3MAPK8, RAC3CASP3LAMB4CCDC6, ETS1, IL8, EGF, FGF5, MET, TPM3HIF1A, EGLN3, EPAS1CBLNFKB1, NFKBIA, CHUK, TRAF3RARBBMP4, GLI2, BMP2, SHHIL6MITFRB1SPI1

Paper: PMC3790279
